Source: Rummagene, which extracts columns of genes from supplementary tables. Genes are given as human symbols even where the study used another organism, and not in the table's order.

Genes (34): AACS, ACADS, ACAT1, ACAT2, ACSM1, ACSM2A, ACSM2B, ACSM3, ACSM4, ACSM5, AKR1B10, ALDH1B1, ALDH2, ALDH3A2, ALDH5A1, ALDH7A1, ALDH9A1, BDH1, BDH2, ECHS1, EHHADH, GAD1, GAD2, HADH, HADHA, HMGCL, HMGCS1, HMGCS2, L2HGDH, OXCT1, OXCT2, PDHA1, PDHA2, PDHB
Column: v1.xml-Table_3-Gene

Paper: PMC4273559
